Paper: PMC3661502 (part 1 of 2)
Source: Rummagene, which extracts columns of genes from supplementary tables. Genes are given as human symbols even where the study used another organism, and not in the table's order.

Column: pone.0064503.s012.xls-Sheet1-Unnamed_1
Caption: Genes that showed >4-fold higher or lower methylation levels were selected for further analysis (**Table S5**)  Genes whose methylation levels changed >4-fold in AR day 3 vs 1 and PSA day 5 vs 1 comparisons. (XLS)  Click here for additional data file
Genes (785): FBXO11, SRRM3, NCOA5, YTHDF1, WDR11, RNF19B, MATN4, HOXB7, PRMT2IP, PLPP3, GTPBP3, APPL2, ZBTB3, LRRFIP1, OSBPL1A, H3C2, TNXB, VWA5B1, DKKL1, EGLN3, LIMK2, TPGS2, SLC6A15, NXPH2, C2CD5, ATP6V1G1, CRYBA2, BRI3BP, UBE2V2, PIANP, RUBCNL, NUP50, TAOK3, TIMCC, TLK1, CDV3, DGUOK, RLF, SPIN2B, HSD17B1, CLIP1, TMEM132A, DHX16, KIF2C, RAP1GDS1, ZSCAN18, ZNF202, DNM3, UBR3, NUSAP1, DFFB, ROBO3, CDIP1, RBM22, AP5M1, PFKFB3, C8G, TENT4A, SFXN4, NKX6-2, NUDT19, CEP95, MATN3, AKR1B1, GLI3, RAPGEF3, ZNF213, EXO1, NOMO3, TAF9B, DEDD, CACNA1C, ATP6V1H, DDIT4L, LIN52, GPN1, NAF1, SERTAD4, JOSD2, YIPF1, ANKRD16, GABPB1, SERP1, PABPC3, ZNF511, OGFR, KHDRBS2, CCNY, DIPK2A, LTB, DXO, TP73, ZDHHC9, PRKAA2, DNAH7, NRG2, GPD1L, ELMOD2, H2BC11, PPIA, SPAG17, ZNF774, SETD4, ESRP1, DCC, FEM1C, SETDB1, APEH, MTRFR, ALDH7A1, TGFB3, EGR4, LAGE3, KLHL11, BET1L, DLX2, ARHGEF7, TEC, NDUFA2, ALG8, KCNC2, HS3ST3B1, NLN, LRCH3, AURKA, PACSIN1, PPP1R12A, ANP32A, PSMB9, SLC6A1, RGL2, ESRRG, HMOX1, FOXB1, GIPC1, CHMP4B, ASIC2, REV1, INTU, PRR32, KIDINS220, MLXIPL, H3-3B, IFNAR2, FNDC3B, DCP1B, TCTN3, H3-3A, C11orf71, ACP6, ALG11, TAB3, EARS2, HIGD1A, ANKRD35, AP4E1, FLT3, KCNJ6, ANXA2R, FSTL4, CREG2, BAG6, RNASET2, RRP12, ZMAT2, SATB2, GDF11, RNF220, AGPAT2, GNPTG, MOCS2, PCNP, PALLD, FKBP4, DDX3Y, VRK1, TMEM132D, ZNF540, GLRX5, VPS25, NICN1, IPO13, XRCC5, C1QTNF1, ADARB2, PRKAR2A, MMP17, HSD17B8, SCN9A, MED20, ZFP36L2, NRM, SPIDR, MOG, ABR, AGAP2, ATRAID, NXN, ARHGEF26, HYAL3, FRMD4A, SLC35D3, PINK1, BRMS1, NAAA, DLG4, TBL1X, YWHAZ, CELF6, TOP3A, ZFP91, DHX36, GALNT15, HES1, MRPL3, TCTA, UTP14A, GCC2, EMX2, LNPEP, SIVA1, ZNF75D, CCDC102A, MLXIP, VMA12, SEC31A, CFAP69, PREP, TRIM52, THAP2, ZNF398, TSLP, POGZ, TRIB1, TMEM67, RBM41, ZNF577, CRHR2, ADAMTSL5, ERLIN1, LRP4, MCFD2, ZNF79, BRF1, STAU2, SARAF, SYNGAP1, ENC1, RLIG1, R3HDM4, CNIH2, FMNL3, RPAIN, SMCHD1, NCAPG, TSPAN2, INSIG2, CNOT10, NAV2, SPATA13, HSPA9, RELL2, TNS1, CLSTN1, FREM2, SCD5, GSG1L, COX10, ACBD5, ACYP2, LMNB1, SH3BP5, CRY2, SLC10A7, SATB1, LMF2, ATN1, CACNB2, SLC22A3, DLGAP3, WRN, RSU1, GINS1, SF3B6, NEUROD1, PTPRT, RFT1, N4BP2L1, DDX18, MTUS1, SMDT1, DTX4, MFAP1, DHRS4L2, MKX, DIDO1, DFFA, NEU1, MTMR2, KDM3B, PCNX4, KCNQ1, KIF17, VCL, GLRX3, TMTC4, APAF1, BMPER, FOXJ2, NPHP4, WWC3, ELOVL1, ATP8A2, GRID2, S100A11, NPC1, BRAT1, NOVA1, PPFIA3, DBF4B, DIO3, IQSEC1, RYR3, PLP2, SEMA4B, ZNF598, GHITM, C11orf68, KIFC3, CORIN, ANK1, CTNNBIP1, DCLK2, HOMEZ, BDNF, PAXBP1, HTT, OAZ1, SSU72, SPAG5, TNFRSF19, STK26, AIMP1, PRIM1, MED25, STK38L, SUPT5H, SIMC1, SORD, HEPH, WDR86, INO80B, SURF2, C1orf198, NET1, PRR15, TENT5C, ST6GALNAC3, FEZF2, E2F8, C2CD4A, RPL28, KLF11, ACVR2A, TGFBR2, ATAD2, RPS19, CIB2, SMC2, STMN3, SLC25A11, WNT5A, SYN1, MAP3K7, FZD10, MACROD2, ARL15, CREB3L1, ACVR1, BLTP2, IL27RA, SH3RF3, RETREG1, RING1, GABARAPL1, EFEMP2, NRBP2, L3MBTL4, ELP6, VARS1, UBE2K, CERT1, CYP51A1, HOXC4, WASHC4, HIPK1, CCDC185, KCNN1, RPRM, PRICKLE4, HACD3, FBXL7, STARD9, RMND5B, PAFAH2, KRAS, HYDIN, PRPF18, HLA-E, PDGFRL, POLR1H, ITGB4, GFOD1, RPGR, KIAA0586, SAMD11, STN1, CEBPG, TMEM53, LPCAT3, DYNC1H1, MYCN, GDPD4, ZNF692, COMMD9, MTRF1, ERBIN, OSBPL8, NUMB, PCED1A, ELAVL3, TPD52, CCDC7, NBN, CIAO2B, JMJD8, DDB1, RASAL2, TIMM17B, CPE, COPG1, TRIM31, AP1M2, RAD9A, ARF6, KIAA0319, CAMTA1, PRR14L, TIMM10B, FLRT2, DNAJC13, PRKAR1A, PTGER2, NOP16, NUP98, SERPINB8, UQCR11, PLBD2, RBM33, TMEM50A, UCK2, COQ8A, ZNF132, ZNF793, LIN54, WDR7, RP9, GTF2H1, NSUN5, NDUFB7, TIA1, AARS2, MIS12, TMEM14B, SPTBN4, MRPS15, FBXL16, ARHGAP29, SSRP1, BHLHE23, SCIN, ARF1, TTC7B, KDM5A, LZTS2, NCAPH2, COL4A2, SCNM1, MAOB, FBXL17, SNX7, ZNF343, SSH1, SPATS2L, ANKRD27, OTUD5, ONECUT1, CENPK, PRDM13, PRKG1, CHLSN, FAM135A, MFAP3, CCDC159, RORA, SPINT1, POLDIP3, PURB, HP1BP3, PATJ, STK17B, CHMP4A, MAEA, TBC1D12, CES4A, CFAP43, CDK5R2, NME9, PHF14, STX6, PRPS1, SCN5A, RNF169, CPPED1, MT1M, DERL2, DOK4, BIN3, PHC3, KLF13, PDCD1, RAB1B, NUCLEOLIN, STX3, ZNF23, THRA, SHCBP1, IFT27, LUM, SLC5A3, COQ10A, MARS2, CHST13, ASAP3, TESK2, MECP2, MRGBP, PLPPR2, TRIM39, DHX34, NFKBIE, H2BC5, DMBT1, TPD52L2, MYNN, UQCRC2, MDM2, STIL, SRSF1, FHAD1, MBOAT7, TDP1, APH1A, UNC5B, ZBTB9, MRPL48, SASH1, SPATA2L, GJA3, RERE, ACLY, SPSB4, ANKH, CCDC90B, ETV5, TYW2, SUMO1, GLB1L2, HLA-DQB1, EFS, IPO11, NELL2, CUL4B, UBR5, MAPK1, PRRT1, ZNF649, NDUFS5, IGLON5, TBC1D22A, CALU, HIPK3, TG, PTMA, CERS2, VAMP3, MRPL58, H4C5, KCNN2, SFPQ, GTSE1, RXYLT1, CXCL14, MTF1, MTMR14, NRSN2, TMED4, CCN1, MALT1, PEX3, ALDH1A3, ARHGEF17, MRPS12, CHST14, GALK1, YIPF4, FKBP10, LRRK2, ACOX1, UFD1, HERPUD2, LARP7, ZBTB7B, POLR2G, NDRG1, CR1L, WSB1, FBXO3, HMGCR, TMEM259, SPRED1, KCNQ4, SMG6, GRIK3, LAMB1, PDP1, KCTD3, CSRP2, MAGI2, UNC79, CEP63, NEFM, GNG7, TPPP, AARS1, ARG2, NDUFV3, TMEM106A, FOXE3, CDK1, SRSF7, PHC2, IBA57, KCNF1, UFSP1, ALKBH7, RAB18, AFF2, PDIK1L, NCOA2, ARL4A, GALK2, IRS2, ARB2A, APOLD1, IGSF21, COQ10B, LETM2, TMEM97, STAMBP, NAPRT, ENOX1, CYRIB, GHSR, RPS6, WDR81, DPYSL4, ZNF264, MICA, ZNF780A, VIPR1, RASGRF1, AVPR2, PNPO, GPA33, CCDC160, YBX2, UNC13A, PGAM5, ZFHX4, ABHD13, TMX2, TARBP2, CPNE1, MAP3K14, ELF4, CUX2, PSMG1, VCF2, KLF7, HNRNPR, SCAF4, IGSF8, ASB13, MTDH, IRX2, ZNF211, BHLHE41, PRX, PYGO2, GTPBP8, BBS9, TBC1D17, TP53INP1, DDA1, CACNA2D3, KIFAP3, ESD, ENTPD5, CDK11B, HOXC9, FUNDC2, ALDH1L2, SLC22A11, MAT2B, AP3S2, PTH1R, SPAG6, GNMT, TTLL6, FAM163A, RCC2, NLGN4X, GALNT2, ATM, ANXA7, EFNB1, MAP2K1, COL9A2, TOP2B, B3GNT9, MYL12B, VTA1, PCDH8, MSI2, RESF1, SNX29, RBFOX2, ABTB3, DENR, MSH3, ZNF136, RFESD, GALNT3, TM9SF2, CNOT4, FAM171A2, FKBPL, ARHGEF12, TSPAN8, RNGTT, HOXD11, ZNF512, ADRA2C, STX5, THEMIS2, RPL26L1, HLA-C, OPRK1, COX7A2L, WIPF1, ACBD3, SMAD4, DCAF12, MED24, DCAF11, L2HGDH, LPO, CYSTM1, EID2B, MRPS9, FOXJ1, CFAP73, THOC1, ZNF816

Column: pone.0064503.s012.xls-Sheet1-Unnamed_5
Genes (1739): TTLL6, ZNF568, POLR1G, GK5, TGFBR3, NHLRC3, PTCD3, LCLAT1, PITX1, XKR6, RAB29, WNT5A, SINHCAF, PMS1, JOSD1, EYA3, SEC22A, IFRD1, PLCXD3, VPS52, SOSTDC1, HNRNPC, ADAMTS3, RFWD3, SALL1, U2AF1, DHX35, TASOR2, BABAM2, NR2F1, FMNL1, SPINT2, MSRB1, DMWD, PKP3, CIMAP3, CDKL1, MCM3, ZNF175, YPEL5, TNRC6B, BCL2L11, JPH1, CFL1, ANKS1A, ZNF333, THRAP3, RAB4A, RTTN, PCDHAC2, BICC1, IGSF8, LENG1, PIAS1, TRIM27, LMX1A, STAC2, FOS, PLB1, ANO6, INTS4, ZNF554, VPS39, NPY1R, GCSH, ZNF660, FNBP4, PITRM1, ABCD2, TPD52, CUEDC2, ACYP2, SAMTOR, HS3ST2, AIRIM, PDPN, CRP, NDUFA10, FUBP1, PLA2G1B, LMO7, PPP2R5D, MAX, DERL1, AURKB, CHRDL1, MYO10, CHMP2B, DMAC2, RGS12, MYC, PLEK2, MSL2, GATA5, RHOF, PARP11, RHOBTB2, PTRH2, ABHD16A, ZNF793, CADPS2, GPR63, EIF3I, C1orf21, ATP5IF1, NHLRC2, BEND6, NFXL1, CACNA1G, PLPP5, HSPA1A, RPS24, ZNF296, DECR2, CASP9, SF3A3, TAMM41, PPP2R5A, DCUN1D1, CDC16, CASZ1, MST1, NCAPG2, BACH2, ANAPC11, UHMK1, SKP1, UTP11, COMMD1, POGZ, FOXF1, PNPLA4, KCND2, ADPRS, C1orf159, NEK9, L2HGDH, ZNF471, ATP5MC2, ARX, CHD5, MRPL12, AARS1, ARL15, PGRMC1, CNOT9, PAFAH2, ADGRV1, PDCD10, HLA-DPB1, LLPH, KLHL21, ERAL1, ACTA2, SUSD6, DUS2, N4BP2L2, EMC2, RICTOR, MCF2L, JARID2, BDNF, MGAT4A, BRMS1L, LRP1, UQCRFS1, BOD1, APLF, ZNF425, FANCD2, CBLL1, ATP8A1, UBQLN2, E2F5, IFT46, PDLIM5, TBKBP1, IGFBP7, DDX23, MAP2K1, PRPF31, FAM133A, SNX1, TBC1D15, DHRS3, CXCR4, MERTK, ADRA2A, PRKD2, RAET1L, NLGN1, MYO5A, ZNF836, CNGA3, ZWILCH, TRAPPC12, TXLNG, DYNC2I1, SHF, RAB33B, PELI3, ZNF764, RAB3A, NME6, THNSL1, GORAB, SAMD13, JAG2, LAMA4, NUBPL, H4C2, PSME1, GLOD4, CT55, OLFML2B, FAM76B, ZBED8, WDR73, CTU1, SYN1, WDR90, SCMH1, ZFP41, SLK, NAA38, GOLGA4, MDC1, NAV2, COL19A1, PBLD, RRAGC, GPRASP1, RPRM, THYN1, ABLIM2, GRIPAP1, A4GALT, ANKDD1A, FAM47E, EIF4E, FOXRED1, EZR, GALNT6, SRP54, TRNT1, MRPL33, MTO1, VSTM2B, RTL6, RUVBL1, KPNA4, SCRN1, MSL3, HDX, DNAJC28, SLC19A3, SLC25A46, SS18L2, SHMT2, BMF, TMSB10, NTNG1, TMEM126B, ANP32A, MTCL3, CLDND2, CD320, HNRNPUL1, PGD, PHB2, CIPC, NECAB2, ALKAL1, OSCP1, FCHO2, DUSP11, PRPF40B, TOB2, FHOD1, GLDC, ZNF394, GABARAP, COPB1, ULBP2, SLC25A3, ITPA, EIF2B3, ANGPTL5, HLA-B, SEMA4B, COX7A2, RESF1, TIMM13, ELP3, EBF1, NDUFS1, SMARCA5, VEZF1, AK7, AKAP1, DGCR6, SH3GL3, TARBP1, TBC1D9, ATE1, ZDHHC13, MICOS10, NBPF3, JTB, FGFR4, S100A6, CRACR2B, TMEM150C, GLRA3, ECSIT, TPX2, RAD18, AGO3, PKN2, AMOTL1, SEC31A, SIRPA, H2AC4, NRXN3, MEX3D, HAUS7, HNRNPF, NCKAP5, TEX14, ZMYM4, PACSIN1, TMF1, PLD3, MRPS7, SMARCE1, MMAA, GIN1, GTF2I, WDR5B, CSTF3, YY1AP1, ATP6V1H, NEK7, KIRREL2, EPHB6, UQCC3, CCDC63, VAC14, DDX42, HLA-C, RPS11, APMAP, SYCP2L, POC1A, SIM1, STK38, DHX37, PRRC2A, LSM11, TRABD2A, PLCL2, DLG4, CAMSAP3, C19orf47, MAF, CHID1, TMEM63B, GNS, SIRT1, CDYL, C11orf71, AMD1, ACVR1B, PTPRZ1, ZNF561, BLM, CHURC1, CENPU, GPATCH11, SPSB1, BPIFB4, POLM, MFF, ZNF804A, AGBL2, MAD1L1, VASP, PRPH, PSAP, TMEM267, RAB23, SOD1, IL6ST, PEMT, IDH3B, ENTPD6, HINT1, ZNF461, IFNAR1, SNRPF, LIX1L, SYT5, DNPEP, SUMO3, CPEB2, MOSPD3, DCAF8, ARHGDIA, CACHD1, DCHS1, ZDHHC15, VPS26A, DFFA, ZFP36L1, TTF2, SACM1L, ALDH18A1, CLPTM1, GGNBP2, RPL39L, NATD1, KCNJ8, MFSD8, NALF1, RBM39, PAOX, ARSG, BUD13, TUBGCP3, ZBTB39, CD247, RBFOX3, MMAB, AICDA, ATL3, TRIM37, XRN2, RPP21, ORC6, MTRR, MRM3, CBY3, TCF3, SLC30A3, ADAR, H4C13, OR8S1, MEIS2, EDARADD, RANBP3, CBARP, DELE1, SLC38A9, BCAR1, GMDS, VCAN, EIF4G1, SYNE1, SNAI2, SYP, SMAD1, NDUFA3, UHRF1, REL, MRPS18A, EREG, APLP2, DTD2, IVNS1ABP, EPHA6, KTN1, SCAND3, TAFA5, TLCD5, YIF1A, ZNF688, IL12A, HLF, FNTB, ZNF239, NRP1, STRADB, DAXX, ZNF215, PSIP1, CH25H, GPR153, CLASP1, PFKM, FST, DGAT2, KIF17, PRR14, CRKL, CCDC34, ELOVL5, RASGRF1, PIM2, LDLR, GLI3, DIXDC1, PAQR9, PHC1, OGT, TARS1, STARD3NL, ADCY2, SLC2A1, OLFM3, HS3ST3A1, SUGCT, TAOK1, EVI5, SCAMP1, VAX2, XRN1, GANC, NPR1, SMCO4, SYF2, PSMD6, MZF1, SLMAP, PRSS8, WBP1, NR2C2, C1orf35, CITED1, RMDN3, PSMD2, MPZL2, FDX1, TLL2, SFRP4, FDFT1, XYLT1, LYPD1, METAP2, PDE4A, KLF2, PROSER1, SYNRG, NSG2, SRRM4, IL27RA, NHSL2, SLC25A30, PKD2, SLC66A3, ZNF562, SDR39U1, CHMP6, MIPEP, PIGT, KCTD7, ASPNAT, MAPK15, FDPS, PTGFRN, ATF3, TAPBP, CROT, CDPF1, GFI1, RBFA, HNRNPH2, CA7, RHBDL1, DLC1, CHUK, FOSB, FAM91A1, DSE, ATP10A, MOS, MAD2L2, COCH, CA4, SNX17, PDHX, EIF4A2, H2AC20, BLOC1S2, LRPPRC, TSR1, NRK, B3GALT4, BRSK1, TXNDC12, RPL24, YWHAG, ACTA1, STARD4, NIT2, GTF3C5, LRRC41, ORC4, LRP4, NLE1, RNF216, CBX3, KPNA3, RPN2, BRF1, GNPNAT1, SLU7, MFN2, CTSD, CCNA2, SF3B2, MCTP1, GAPDH, VPS53, HDAC5, KIF22, FHL1, ACIN1, RIF1, USP43, PDS5B, TMEM154, SSTR2, MED17, IFT57, TRAPPC8, AOX1, PXDC1, RAB11B, FRA10AC1, DRAXIN, GTF2F2, VPS25, PHACTR4, UFM1, SCOC, RERE, TARS3, KPNB1, ACOT13, IFT80, TTI2, TRUB1, TMEM14C, TRIM41, C15orf61, LSM3, TCEAL6, TBL3, MEIS1, PNPLA6, CATSPERG, UBE2N, NCAPG, SON, KRABD4, RNF19A, WDR37, TBL1X, ATXN7L1, DPYSL2, TMEM108, RPLP2, YBX1, PRMT2IP, PUS7L, RBM4B, API5, LPGAT1, CTR9, C12orf76, AGPAT1, POU4F3, MAGI1, CHN1, HLA-F, GLRA2, SMYD2, TAB2, RNASEH1, AMER1, VAPB, C8orf76, JRK, ACSL4, SFPQ, NKTR, SLC35F6, LUC7L3, SCNN1A, ZBTB12, ARL8B, RASEF, GRAMD1B, ATF6, SCN4A, FLI1, TMEM231, BTBD3, MIMS1, BMS1, METTL6, PLAAT5, CCAR1, UBP1, SLTM, CCNC, DEPTOR, PPP4R1, EGR3, DRC5, EBAG9, NUDT6, MCF2L2, AGTRAP, MIDEAS, PRDM16, ZNF221, POC1B, CEP68, CDKL5, ACVR1C, DPYSL4, FAM241A, GPN2, CRYM, ZNF133, LRTOMT, ZIC4, MICA, MALSU1, C1R, ALMS1, HLA-DRB1, C4orf33, ABCD3, TAOK3, WDR91, PEF1, KDM3A, ANKRD34B, UACA, AKTIP, NDST2, FBXO15, INO80C, MID1, KNL1, HOXD13, MBNL3, PIP5K1A, MTA1, USO1, SLC41A1, CUL5, RECQL4, HTATIP2, ELL3, ILK, ZXDC, PRAC2, ASH2L, PCDH17, CCM2L, FAM174A, MRPL54, OCIAD1, MED25, ZBTB35, MPV17, TNFRSF6B, H2AX, PIGS, RAP2C, TUT1, MCM6, XKR5, P4HA2, NME1, S1PR1, VARS2, TRIB1, NADK, CMSS1, ZNF827, PRR14L, CEACAM21, RBFOX1, PYCR3, FOXF2, APTX, KCNJ11, NCMAP, NCK2, DACH1, SETMAR, NCR3LG1, VDAC1, BAZ1B, GNAQ, EDNRB, RAD54L, TTC32, KIAA0232, ANAPC2, WFDC13, DUSP1, METTL16, TCEA3, ABCA5, FBLN2, DCAF13, RAB32, NOL12, ABI2, MEPCE, EPM2A, NKIRAS2, PHKA2, ZSCAN26, EGLN2, NBR1, TCFL5, ONECUT1, RPL41, ZHX2, ITGB4, FGFRL1, RPL17, SRPX2, VPS50, SLC6A15, RAD51B, CHD2, WIPF2, CDCA4, HAUS2, WDTC1, ZNF829, CREBRF, ZBTB21, MAGT1, RNGTT, SOCS1, HSPBP1, LIAT1, NPW, SYCE1L, YAP1, PMAIP1, PIAS3, CCDC14, METTL2B, ZNF518A, RDX, PTPN1, RP9, AKAP12, COMMD6, SPIN2B, EFNB3, SNX3, CASKIN2, UBA1, METTL2A, DCLRE1B, CHEK1, OCEL1, CSMD3, ZNF343, CBX7, FEN1, KMT5C, ITGAE, ZBTB48, SEC63, CHSY1, BRD2, PLAAT3, EIF3E, TNXB, DDX39A, TBL1Y, PPT2, CPEB1, GPATCH2L, RAX, TEX261, TRAP1, ZNF480, GPC5, ARL10, KIZ, ZNF226, PPARGC1A, TSPAN13, CLCN3, RIPPLY3, SOX4, ATP1B1, UBR4, CENPQ, SLC22A23, ROPN1, ONECUT3, DLK2, OSGEP, UQCC1, GPR19, DERL2, CCNL1, SEC14L2, RABEP2, VANGL1, NUP188, TACO1, IGFBP2, PHLDB1, MTERF1, BCL2L1, ZSCAN22, TXLNA, SPATA2L, MAP3K11, POM121C, ARPC4, OLFM4, HOXA7, HFM1, SYVN1, TEX9, ADAM9, UBL7, ACTN2, UBE2QL1, TENT5A, RAB2B, RPL29, ARMCX4, MRPS35, POPDC3, FADS2, CAMTA1, C9orf40, RPS6KA2, CCNT1, KCNQ5, ARID5B, ZNF256, BRCA1, LIMD2, DIP2A, VDR, HNRNPM, CCDC25, FNDC3B, SHC4, NDUFS8, LPCAT2, PIGV, VCF1, ZSCAN31, NKX2-2, ANKRD13B, ESPN, TMEM126A, BCL9, SPC25, TANGO6, P4HB, CLSPN, LPCAT3, POU6F2, PNISR, AMMECR1, TBC1D2B, H2AC16, TTC31, DLGAP5, ACTR1A, ZNF697, CACNB4, DSN1, CCSER2, ZSWIM6, BRIP1, CHD1L, IGF2, GNG7, PEPD, ARG2, TNFRSF1B, PSMD7, RPIA, SMARCA4, NMT1, RSL24D1, ARFGAP1, ANKRD29, PPWD1, C1orf115, COL4A1, SLC1A2, EHHADH, DZIP1, CTDSP1, CASP7, GAN, SCN4B, PRPSAP2, DROSHA, SEC14L5, MTMR4, PLD6, ZNF485, HIGD1A, PDE4C, NAP1L4, ATAD3B, RFC3, UQCRQ, MKLN1, GPR3, ELOVL6, ZNF138, BTBD10, STRAP, STAT5B, GPANK1, H2AC11, LAMA3, SIK2, NR6A1, AKIRIN1, MRPL42, MACO1, EVA1C, HEATR6, TRMT1, GPR157, RPL19, KIAA0319L, SETD1B, SRI, KDSR, CAGE1, MAN1C1, SOX21, ANP32E, PRMT3, SPATA7, LOC728392, LOX, SMARCC1, ACSL6, TDRD10, FAM120B, SLC25A21, AEN, TRMT2A, NFE2L1, INAFM1, NONO, GDNF, DDA1, ZNF26, APH1B, PGS1, PLEKHA1, TTC22, FBXO7, SLFN11, NAF1, PRKCB, WRN, TEAD4, NPM1, AK9, SLC39A9, DOK4, FOXK2, KIAA1586, PPP2CA, TDP1, CDKL2, KCNB2, MTFR2, EXO5, CLK1, PEX10, EXOC2, PTPN21, SPNS1, ASL, TCHP, MRFAP1, ARAP2, OSCAR, DYNC2LI1, KLC2, ANAPC10, BECN1, FHIP1B, COA6, MBLAC2, NEDD4, ZBTB9, TMEM102, SDK2, TPPP, ASGR1, EIF4EBP2, PRMT7, ZNF575, LRP5, UTP15, OLA1, LRRC73, TNFRSF19, STK4, ZFYVE1, RCAN1, NAPA, R3HDM1, MOCS2, DNAJC1, AP1G1, USP51, NDUFAF6, CHLSN, RAD21L1, NUMB, CDCA7, WDR47, VENTX, PHF10, SLITRK5, HUWE1, FOXP1, TUBB2A, ABR, ADH5, H3C8, USP24, BTN3A1, LARP4, NXN, DEPDC5, GASK1A, ERGIC2, BBS9, STAC3, MAP2K4, INSM2, CFHR5, FAM168B, FAU, GRID2, APBA1, PAQR3, BPTF, GAREM1, SMARCD2, STK33, KIF9, ARL5A, PHYKPL, IGFBP3, SEMA6C, SHROOM4, CSGALNACT2, HARS1, SCUBE2, NKX6-2, MAST1, CACYBP, VTI1B, ZNF555, CPPED1, DDX3X, ZNF142, EXOC6B, NUDT1, FEZF2, COL7A1, ZNF440, LAPTM4A, ASF1B, NSMCE3, EBF2, ZNF703, TINF2, ATP7B, COTL1, FAM168A, NEUROD1, CD44, SANBR, MTURN, PITHD1, RAPGEF3, TMEM106A, LETMD1, NUFIP1, LTBP4, GRB10, DONSON, PTOV1, DOCK6, ZNF227, PCCA, LTB, UNG, ZFAT, NEUROG2, COQ6, ABHD11, ANKRD28, IFT43, NDST1, MEAF6, GRHL2, KDM5D, IRS2, CRTAP, NECTIN1, LRRC28, BORCS8-MEF2B, RGS2, KCNJ12, ABLIM1, MTIF2, CEP295, ZNF224, TBL2, ZKSCAN8, TCF25, DOCK11, DHX30, PARK7, SEC22C, LANCL1, SAMD11, SCAMP3, RPUSD2, ARMCX3, PARP3, GFOD1, SUMO1, MTF2, ZKSCAN2, CACUL1, MTX1, ASIC2, GSTCD, TET2, SNX29, METTL9, TEAD1, FBXO21, CSNK1G1, CEBPG, LYRM1, ADAMTS5, ARIH1, C20orf96, SYN3, STARD13, MTHFS, CC2D2B, TNFAIP8, DDX6, KCNH3, TOPORS, KLHL24, ZNF711, CCDC3, HNRNPAB, MZT2A, CSNK1E, CEP152, GAD1, GOLGA7, KLHL5, SRPK2, SRRM2, EFNB2, PPHLN1, ANKZF1, SLC9B1, BICRA, CNTN4, CMPK1, SPHK1, SRP9, ATG7, CWC25, ULK4, ZNF275, ZMYND10, NR1D1, SGCE, CHCHD6, PTPN2, C11orf58, FAM9C, H2AC8, CPZ, NR5A2, SYBU, RAB9A, MYH10, RBM15B, BHLHE41, GMIP, NLRP14, CTNNA3, ABCF1, PIMREG, DHX36, ACTG1, KCNH1, NLK, TMEM266, ZNF805, ZNF470, CCHCR1, AMZ2, IPO11, C12orf42, CNNM4, PDE12, BZW2, STMN1, ADCY5, TNRC18, FNDC3A, DDX59, CCDC50, ADSS2, KIFC1, YWHAE, RPAP2, TTC9, WDR4, UVSSA, CCDC117, TRAPPC1, REEP1, RNFT2, SAP18, OTUB1, RPS4X, HMGN3, STIM2, SEC23IP, YAF2, FANCA, SLC39A10, TMEM41B, MCFD2, TMC6, EDIL3, AGL, DCAF10, HMGN1, FAM151B, AADAT, PSMD13, KCNC3, CXCL12, SPEN, FAM217B, SLC36A4, ZNF830, MINDY2, ZFPL1, KIF18A, EPHA4, LHX1, STX11, CFAP90, SLC68A1, NKX2-1, MAP3K7, GLTPD2, ASH1L, SLC1A3, NUDT12, OR51S1, RCCD1, NCEH1, AGGF1, MMP15, GADL1, DYNLRB2, ALG1, SYNPR, MBOAT7, SYNE2, SRSF6, PARP8, PPME1, BCORL1, UBE2V1, RAB6A, GALNT18, HIGD2B, ANKRD26, CCR2, PRAF2, ARID2, HOXA9, MYRIP, POLD3, SRP14, IRX5, ARL3, RNF34, STK38L, TMEFF2, GDAP1, DNAH12, EPHA5, FAM169A, SNCA, SH3PXD2B, HDGFL3, GPSM1, RANBP9, NFE2L3, CALR, DCHS2, COL4A5, MYOF, ZNF687, BZW1, FKBP9, CERT1, DHCR7, SSRP1, PSMB8, CRY1, SLC29A2, DUSP28, ZFHX4, IFIT5, ZNF251, PRIM2, SLC9B2, GALNT9, PCDH10, ZBTB45, SLC7A14, FAM50A, HRK, UQCRB, CEP57, RHBDD1, RIC8B, TAX1BP1, WDR75, CGN, CHCHD2, SOS1, CASTOR1, DEGS1, RNF126, REPS2, ALG11, ZNF544, RHOT2, RUSC1, SELENOK, RAD51C, HDAC6, PSTK, PYGO1, TRIM39, DSP, CRHR2, TRPC4AP, PLAG1, FLRT2, RBAK, DDX3Y, ADRA1B, C22orf23, TNFRSF21, NLGN4X, MORC3, ACBD3, ZNF23, RAB13, HCCS, PARN, MCOLN1, SPATA13, ARHGEF18, SLC2A5, CLNS1A, PYCR1, TFRC, CINP, RPS6KA5, ZNF174, FRMD4A, LIN7B, SNX27, GPR6, KLC4, MCOLN2, BTBD8, H2AJ, RPRD1B, DLGAP4, ALG3, RARS1, SNX24, MACROD1, RCSD1, ANKRD34A, KANSL3, TPRG1L, AKAP8, NXPE3, ANKEF1, PTPN12, VIM, TMX3, ZNF263, TRIP13, TP53BP2, SF3B1, CHD1, ANKRD36, IRS4, CDK6, NOL11, THBS1, PKHD1L1, RPAIN, PRR16, RAD51D, FZD7, FAT1, CDC20, CELSR1, U2SURP, YIPF2, ZFP91, FOXO1, TNIP2, HDAC2, UPK3A, VPS4B, SMTNL2, USP42, CRIM1, NUP85, ZNF593, PHKB, SEMA7A, ZNF354B, MYO5B, FNDC1, DHRS1, SEC61A1, HSD11B2, SLC38A12, POFUT2, PYY, MED23, LRP10, BLOC1S1, RRP1, PFDN6, WASHC5, EPC1, ZNF596, MID1IP1, CCDC88A, HACD3, GPAA1, AP1B1, HOXC8, RPL39, NEDD9, FAM89A, ANK1, PDK2, NAGLU, HCN2, CDH8, DNAI7, CYP2F1, IFNGR1, FAM167A, DNAJC27, TRIM26, NRIP1, RPA2, ABCB6, KLF14, CSRNP1, GABRG3, ADIPOR1, HLA-A, TCP1, PRICKLE3, SOX11, GTF2F1, ZNF207, MIS18BP1, AIDA, PARD6G, RPGR, PFN2, DAB1, SATB1, VIPAS39, COBL, RELT, APC, THRB, ZCCHC10, B9D1, TDG, UBE2G1, PCDH1, DUSP16, LYPD6B, ZC3HAV1L, VEGFB, THAP1, CDK2AP2, IL13RA1, TBC1D19, SRPRB, CDC27, JRKL, NEMF, CCSER1, ZBTB7B, ZNF546, CAPZA2, PSRC1, CDC7, BCAP29, WRAP53, CMAS, KIF26A, RASSF4, WWOX, SMURF2, QPCT, ETFDH, MPC1, MICB, FLOT1, FAM43A, AFG3L2, ZNF529, PWP1, BBLN, ATXN10, ANKRD35, BSDC1, CNTNAP2, WDR26, TMX2, MTG2, ARSJ, DAGLA, IGF1R, KIF12, TMCO1, TLE5, SNAPIN, ESYT3, UBIAD1, KDR, AMDHD2, KCNH4, XPO1, MAML1, LONRF3, TIMM22, IER3, ZNF780B, CDC42, MGA, GNG5, ZNF280C, GGTA1, TMEM87B, SMCO1, ZFP36, C6orf136, MIER2, SYT9, PGP, USP48, LRRCC1, ATG2B, ABT1, HLA-E, BIVM, TRIM2, LRCH3, RABIF, TMEM120B, RBM47, USP6NL, SEH1L, ATF2, GUK1, ST8SIA4, IBA57, ZNF683, VEZT, KCNV1, UQCR11, NIP7, ARF1, NSDHL, PPP1R18, DBNDD1, H3C4, TMEM201, DCTPP1, NUDT15, ZNF208, BLOC1S4, KLHDC1, MEF2C, PLK2, SPATS2, GPR108, ZFP36L2
